Source: Rummagene, which extracts columns of genes from supplementary tables. Genes are given as human symbols even where the study used another organism, and not in the table's order.

Genes (6): MYOC, TRPV4, MMP2, FN1, TIMP3, MGP
Column: TJP-603-4091.nxml-Table_1-Name

Paper: PMC12320210
